Gene lists read by software from the paper's tables and supplementary files (Rummagene). Names were converted to human gene symbols, whatever the organism studied; row order is not kept.

Genes (56): KIR3DL1, STAT1, STAT4, NRP1, CCR8, NOS2, GATA3, CD1C, KIR2DS4, CEACAM8, CD163, HLA-DRA, ITGAX, KIR2DL1, BCL6, IL13, VSIG4, TBX21, CD8B, CSF1R, IRF5, KIR3DL3, HAVCR2, IL21, CD86, STAT5A, CD3D, KIR3DL2, IL10, HLA-DPB1, IL17A, ITGAM, MS4A4A, HLA-DPA1, STAT3, KIR2DL4, TGFB1, PDCD1, KIR2DL3, CD79A, GZMB, CTLA4, PTGS2, CD8A, LAG3, CD2, CCL2, HLA-DQB1, TNF, CCR7, FOXP3, IFNG, CD19, STAT6, CD68, STAT5B
Column: jcav14p0646.nxml--Gene_markers
Caption: Table **2**  Correlation analysis between GLA and immune infiltration markers in LGG and GBMCD8ACD8BCD3DCD2CD19CD79ACD86CSF1RCCL2CD68IL10NOS2IRF5PTGS2CD163VSIG4MS4A4ACEACAM8ITGAMCCR7KIR2DL1KIR2DL3KIR2DL4KIR3DL1KIR3DL2KIR3DL3KIR2DS4HLA-DPB1HLA-DQB1HLA-DRAHLA-DPA1CD1CNRP1ITGAXTBX21STAT4STAT1IFNGTNFGATA3STAT6STAT5AIL13BCL6IL21STAT3IL17AFOXP3CCR8STAT5BTGFB1PDCD1CTLA4LAG3HAVCR2GZMB

Paper: PMC10088540
